Source: Rummagene, which extracts columns of genes from supplementary tables. Genes are given as human symbols even where the study used another organism, and not in the table's order.

Genes (5): C2 C3 C4A C5 C6
Column: 10479_2022_Article_4775.nxml--Unnamed_0
Caption: C1C2C3C4C5C6

Paper: PMC9243821
